Source: Rummagene, which extracts columns of genes from supplementary tables. Genes are given as human symbols even where the study used another organism, and not in the table's order.

Genes (18): ANKIB1, ARHGEF2, CASKIN2, CYBRD1, DDX20, DDX47, DLC1, EIF4G2, IRS2, MICALL1, PLEC, PUM2, SCRIB, SRSF1, SSBP1, TANC2, TBC1D2, TMEM63B
Column: 41419_2019_Article_2134.nxml--Gene_name
Caption: To identify the target(s) of mtSrc, we quantitatively analyzed phospho-proteins in MDA-MB-23**1**  Phospho-proteins identified by LC-MS/MS upon expression of mtSrcSSBP1DDX47SRSF1PUM2TBC1D2CASKIN2DDX20MICALL1TANC2TMEM63BSCRIBCYBRD1ANKIB1PLECARHGEF2EIF4G2IRS2DLC1

Genes (1163): AAAS, AAK1, ABCA2, ABCC1, ABCC4, ABCD4, ABCF1, ABHD2, ABI1, ABL2, ABLIM1, ABLIM3, ACBD4, ACBD5, ACIN1, ACLY, ACSL3, ACTL7A, ADAM17, ADAM9, ADCY3, ADCY6, ADD1, ADD3, ADGRF5, ADRB2, ADSL, AFAP1, AFDN, AFTPH, AGFG1, AGPS, AGTPBP1, AHNAK, AHNAK2, AIFM1, AJUBA, AKAP1, AKAP11, AKAP12, AKT1S1, ALG3, AMOT, AMOTL2, ANAPC1, ANGEL2, ANK2, ANKHD1, ANKIB1, ANKLE2, ANKRD12, ANKRD17, ANKRD26, ANLN, ANO6, ANTXR1, ANXA1, ANXA2, AP2A1, AP2B1, AP2M1, AP3D1, APBA3, APBB2, APC, ARFGAP1, ARFGEF2, ARFIP1, ARHGAP1, ARHGAP17, ARHGAP21, ARHGAP27, ARHGAP28, ARHGAP29, ARHGAP30, ARHGAP31, ARHGAP35, ARHGAP39, ARHGAP45, ARHGAP5, ARHGEF1, ARHGEF12, ARHGEF17, ARHGEF18, ARHGEF2, ARHGEF26, ARHGEF5, ARID1A, ARK2N, ARL6IP4, ARMC10, ASAP1, ASPSCR1, ATF6, ATG2B, ATG9A, ATP11C, ATP13A1, ATP13A3, ATP1A1, ATP2A2, ATP2B1, ATP6V0A2, ATP7A, ATP8A1, ATXN2L, B4GALT1, BABAM1, BACE2, BAG3, BAIAP2, BAIAP2L1, BASP1, BAZ1B, BCAR1, BCKDK, BCL2L12, BCL2L13, BCLAF1, BDH1, BIN1, BLTP1, BMP2K, BMPR2, BNIP3, BNIP3L, BOD1L1, BORCS6, BORCS8, BRAP, BSG, BTBD1, BTBD8, BTBD9, BYSL, C1orf21, C1orf226, C22orf23, C2CD2L, C2CD3, C2CD5, C9orf72, CA9, CAD, CAMK2D, CAMSAP2, CANX, CAP1, CAP2, CARHSP1, CASC3, CASD1, CASK, CASKIN2, CASP7, CAV1, CAVIN1, CAVIN2, CAVIN3, CBARP, CBX3, CC2D1A, CCDC6, CCDC85C, CCDC86, CCDC88C, CCDC9B, CCN4, CCNY, CCNYL1, CCP110, CCPG1, CD22, CD274, CD276, CD44, CD74, CDC42BPA, CDC42BPB, CDC42EP4, CDC6, CDCA3, CDCP1, CDK12, CDK5RAP2, CDR2, CDS2, CEP131, CEP170, CEP192, CEP43, CEP55, CFAP20DC, CFL1, CFL2, CHAF1B, CHAMP1, CHCHD3, CHD8, CHEK1, CHLSN, CHMP2B, CIT, CKAP4, CLASP1, CLASP2, CLCC1, CLDN12, CLGN, CLIC6, CLN3, CLN6, CLTA, CMTM6, CNKSR3, CNNM3, CNNM4, CNOT12, CNOT2, CNPY2, CNTNAP2, COG1, COIL, COPA, COPB2, COPE, CRIP2, CRK, CRYBG3, CSF1, CSNK1G3, CSPP1, CSRP1, CTNNB1, CTNND1, CTPS1, CTTN, CTTNBP2NL, CTU2, CXADR, CYB5B, CYBRD1, DAB2, DAB2IP, DAG1, DAP, DBN1, DBNL, DCBLD2, DCP1A, DCP1B, DCTN2, DDX20, DDX21, DDX24, DDX47, DDX51, DDX54, DENND1A, DENR, DHCR7, DHX16, DHX29, DIDO1, DKC1, DLC1, DLG1, DLG5, DLGAP4, DNAJA2, DNAJC1, DNAJC2, DNAJC5, DNMT1, DOCK10, DOCK4, DOCK5, DOCK7, DOCK9, DPM1, DSG2, DSP, DST, DSTN, DTD1, DTX2, DUT, DYNC1I2, DYNC1LI1, EBAG9, EDC3, EDC4, EEF1D, EFCAB9, EFHD2, EGFR, EHBP1, EHBP1L1, EI24, EIF2A, EIF2AK3, EIF2S2, EIF3A, EIF3B, EIF3F, EIF3G, EIF3K, EIF4A3, EIF4G1, EIF4G2, EIF4G3, EIF5B, ELK3, ENSA, EPB41L1, EPB41L2, EPHA2, EPHB2, EPN1, EPN2, EPRS1, EPS15, EPS15L1, EPS8, ERBB3, ERBIN, ERCC6L, ERCC6L2, ERGIC3, ERRFI1, ESAM, ESYT1, ESYT2, EVA1A, EVI2B, EXOC7, F2RL1, FAM171A1, FAM171A2, FAM171B, FAM193A, FARP1, FARP2, FASN, FAT4, FCHO2, FGD6, FHOD1, FHOD3, FKBP15, FLCN, FLII, FLNA, FLNB, FLOT1, FLVCR1, FMNL1, FMNL2, FNBP1L, FNDC3B, FOSL1, FOSL2, FOXK1, FRMD3, FRMD4A, FRMD6, FRYL, FTHL17, FUNDC2, FXR1, FZD6, G3BP1, G3BP2, GAPVD1, GBF1, GFPT1, GHDC, GIGYF2, GIT1, GLCE, GMIP, GNB1, GNG10, GNG12, GNG2, GOLGA4, GOLGB1, GOLM2, GORASP2, GOSR1, GPATCH8, GPR179, GPR39, GPR68, GPS1, GTF2F1, GTPBP1, GYS1, H1-2, H1-4, HACD3, HAUS6, HCFC1, HDAC6, HDAC7, HDGF, HDGFL2, HDLBP, HEATR5B, HECW2, HELZ2, HERC2, HEXIM2, HGSNAT, HIGD1A, HLA-A, HLA-B, HLA-C, HLA-E, HM13, HMBS, HMGA1, HMGA2, HNRNPA1, HNRNPD, HNRNPK, HNRNPUL1, HOMER3, HRH1, HSD17B11, HSD17B4, HSP90AA1, HSP90AB1, HSPA4L, HSPB1, HSPD1, HSPH1, HUWE1, HYOU1, IARS1, ICA1L, ICAM1, IFI16, IFNAR1, IGF1R, IGF2BP2, IGF2R, IKBKG, IL1RAP, IL6ST, ILF3, INCENP, IQGAP1, IRAK2, IRF2BPL, IRS1, IRS2, ITGA2, ITGA3, ITGA5, ITGA6, ITGAV, ITGB4, ITPR3, ITPRID2, ITSN1, ITSN2, JCAD, JPT1, JUN, KANK2, KCNN3, KCNRG, KCTD12, KHDRBS1, KHSRP, KIAA0319L, KIAA1191, KIAA1217, KIAA1671, KIDINS220, KIF11, KIF23, KIF4A, KIF7, KLC1, KLC2, KPNA2, KPNA3, KRI1, KRT18, KTN1, L1CAM, LAMTOR1, LAPTM5, LARP1, LARP4, LARP4B, LARP7, LATS1, LBR, LCP1, LDLR, LEMD3, LEO1, LIG1, LIG3, LIMA1, LIMCH1, LMF2, LMNA, LMNB2, LMO7, LMTK2, LRCH4, LRP12, LRRC47, LRRFIP1, LRRFIP2, LSM12, LSM14A, LSR, LUZP1, LYN, LZTS2, MACF1, MADD, MAGI3, MAN2A1, MAP1B, MAP1S, MAP2K2, MAP3K11, MAP3K20, MAP4, MAP4K4, MAP4K5, MAP7D1, MAP7D3, MAPK1IP1L, MARCKS, MARCKSL1, MARK2, MARK3, MARVELD2, MAST4, MAVS, MAX, MBL2, MBOAT7, MBP, MCM2, MCRIP1, MELK, MET, MFF, MFSD6, MIA3, MICALL1, MIDEAS, MIEF1, MIGA2, MINDY1, MINK1, MIOS, MISP, MKI67, MLF2, MLPH, MOCOS, MON1A, MON1B, MORC2, MPDZ, MPRIP, MPZL1, MSN, MTCH1, MTCL1, MTCL2, MTDH, MTFR1L, MTFR2, MTSS2, MVB12A, MVP, MYADM, MYBBP1A, MYCBP2, MYD88, MYH9, MYO18A, MYO1C, MYO5A, MYO9B, MYOF, NAA10, NAA15, NACA, NAP1L1, NAP1L4, NAV2, NAV3, NCAPG, NCOA5, NCOA7, NCOR1, NDE1, NDEL1, NDRG1, NECTIN1, NECTIN2, NEDD1, NEDD4L, NEK1, NELFE, NEMF, NEU3, NEURL4, NEXN, NFATC2, NFIC, NFXL1, NGRN, NHERF1, NHERF2, NHS, NHSL3, NIBAN1, NIBAN2, NMD3, NOLC1, NOP2, NOP56, NOP58, NOSIP, NOTCH2, NPM1, NRBP1, NRDC, NUCB1, NUCKS1, NUCLEOLIN, NUF2, NUFIP2, NUMA1, NUMB, NUP155, NUP188, NUP214, NUP88, NUP98, OARD1, OCIAD1, OCLN, OGFR, OPTN, ORAI1, OSBPL1A, OSBPL3, OSBPL8, OSTF1, OSTM1, OTUD4, P3H1, PA2G4, PACC1, PAFAH1B2, PAG1, PAK2, PAK4, PALLD, PALM2AKAP2, PARD3, PARD6B, PARVA, PATJ, PATL1, PAXX, PBDC1, PBXIP1, PCBP2, PCDH7, PCM1, PCNT, PCYT1A, PDAP1, PDCD4, PDCD5, PDCL, PDE8A, PDHA1, PDIA4, PDLIM1, PDLIM2, PDLIM4, PDS5A, PDS5B, PDZD2, PEA15, PEAK1, PEX1, PEX14, PEX19, PFKFB1, PFKP, PGM2, PGM3, PGRMC1, PGRMC2, PHACTR4, PHLDA2, PHLDB2, PHYHD1, PI4K2A, PI4KA, PIEZO1, PIK3C2A, PITPNM1, PKMYT1, PKN1, PKN2, PKP2, PKP4, PLA2G4A, PLAAT5, PLCH1, PLEC, PLEKHA4, PLEKHA5, PLEKHA6, PLEKHF1, PLEKHG3, PLLP, PML, PNKP, PNPLA6, PNPT1, POC5, POGZ, POLM, POMT2, POP1, POU2F1, POU2F2, PPFIA1, PPFIBP1, PPFIBP2, PPP1R12A, PPP1R12C, PPP1R18, PPP1R9A, PPP1R9B, PRAG1, PRC1, PRKAR1A, PRKAR2A, PRKCA, PRKCD, PRKD3, PRKDC, PRKRA, PROSER2, PRPF40A, PRR11, PRRC2A, PRRC2B, PRRC2C, PSD3, PSEN1, PSEN2, PSMA5, PSMD1, PSMD2, PTBP1, PTDSS2, PTK2, PTMA, PTPN1, PTPN12, PTPN14, PTPN21, PTPN3, PTPRJ, PUM1, PUM2, PUS1, PWP1, PWWP2A, PXN, QSOX2, RAB11FIP1, RAB11FIP5, RAB12, RAB13, RAB34, RAB6A, RABGGTB, RACGAP1, RAD18, RAD23A, RAD23B, RADX, RAF1, RAI14, RALBP1, RALGAPB, RALY, RANBP2, RAPGEF6, RAPH1, RAVER1, RB1, RB1CC1, RBM15, RBM39, RBPJ, RCSD1, REEP4, REPS1, RER1, RETREG2, RETREG3, RFFL, RFTN1, RGL3, RGS3, RHBDF1, RHBDF2, RIC1, RICTOR, RIOK1, RIPOR1, RMDN3, RNF13, RNF139, RNF19A, RNF19B, RNF20, RNH1, ROBO1, RPL14, RPL18A, RPL34, RPL4, RPLP2, RPRD1B, RPRD2, RPS27, RPS3, RPS3A, RPS6KA3, RPTOR, RRAS, RRAS2, RRBP1, RRM2, RRP1B, RSL1D1, RSRC2, RTN3, RTN4, RUBCN, S100A11, SAAL1, SACK1G, SACS, SAMD4B, SART3, SASH1, SCAF1, SCAMP2, SCAMP3, SCAMP4, SCAP, SCARF2, SCFD1, SCRIB, SDAD1, SDC4, SEC16A, SEC22B, SEC31A, SEC61B, SEC62, SELENON, SEMA4B, SEMA4C, SERINC1, SERINC3, SET, SF3B2, SGPP1, SH2B3, SH2D3A, SH2D4A, SH3BP1, SH3BP4, SH3GL1, SH3PXD2A, SHROOM1, SHROOM2, SIPA1, SIPA1L1, SIPA1L3, SIRT1, SKIC2, SLAIN1, SLAIN2, SLC12A4, SLC12A6, SLC12A9, SLC15A4, SLC16A3, SLC16A7, SLC1A5, SLC20A1, SLC23A2, SLC26A6, SLC29A1, SLC29A2, SLC30A1, SLC35B2, SLC35F2, SLC38A1, SLC39A7, SLC46A1, SLC4A2, SLC4A7, SLC7A11, SLC7A5, SLC9A1, SLMAP, SLTM, SMC3, SMC4, SMG5, SMIM1, SMIM13, SNAP23, SNAPIN, SNRNP200, SNTB1, SNTB2, SNW1, SNX16, SNX17, SNX19, SON, SORBS2, SORBS3, SORT1, SPANXB1, SPECC1, SPICE1, SPRED2, SPRY4, SPTAN1, SPTBN1, SQSTM1, SRP72, SRPRB, SRRM1, SRRM2, SRRM4, SRSF1, SRSF6, SSB, SSBP1, SSH2, STAMBPL1, STAU2, STIM1, STIM2, STK10, STK11, STK11IP, STK24, STMN1, STOML2, STRIP1, STRIP2, STRN3, STT3B, STUB1, STX4, STX6, STX7, SUCO, SUMO1, SUN2, SUPV3L1, SURF6, SUZ12, SVIL, SYMPK, SYNE3, SYNM, SYNPO, SYNRG, SYTL1, SZRD1, TACC3, TAF15, TANC1, TANC2, TAOK1, TAOK2, TAOK3, TARBP2, TBC1D10A, TBC1D10B, TBC1D15, TBC1D2, TBC1D23, TBC1D4, TBC1D5, TBC1D9B, TBXA2R, TCEA1, TCF19, TCOF1, TELO2, TEX2, TEX264, TGFBR2, TGOLN2, THRAP3, TIAM1, TJAP1, TJP1, TJP2, TK1, TLE3, TLN2, TMC8, TMCC3, TMEM115, TMEM132A, TMEM163, TMEM230, TMEM237, TMEM245, TMEM259, TMEM39B, TMEM51, TMEM63B, TMEM92, TMEM94, TMF1, TMPO, TMX1, TMX2, TNFAIP1, TNFRSF10A, TNFRSF11A, TNFRSF21, TNIK, TNK2, TNRC6B, TNS1, TNS3, TOE1, TOM1, TOMM20, TOMM22, TOMM70, TOP2A, TOR1AIP1, TOR1AIP2, TOR4A, TP53, TP53BP1, TP53BP2, TPBG, TPCN1, TPD52L2, TPI1, TPX2, TRA2A, TRAF1, TRAF2, TRAFD1, TRAM1, TRANK1, TRIM16, TRIM2, TRIM25, TRIM28, TRIM32, TRIM56, TRIP10, TRIP12, TTC7A, TTN, TXLNA, TXNRD3, U2AF2, UBA1, UBAP1, UBAP2L, UBE2J1, UBE4B, UBR1, UBR4, UCHL3, ULK1, UPF1, USP15, USP16, USP20, USP24, USP39, USP8, UTRN, VAMP4, VAMP8, VAPB, VAT1, VCL, VDAC1, VDAC2, VIM, VIRMA, VPS13C, VPS26A, VPS51, VSIR, WAPL, WDR20, WDR33, WDR44, WFS1, WIPF2, WIPI2, XAGE5, XBP1, XPR1, XRCC1, XRN2, YAP1, YBX1, YBX3, YES1, YIPF6, YTHDC2, ZBTB7A, ZC3H13, ZC3H14, ZC3H18, ZC3HAV1, ZCCHC14, ZDHHC18, ZDHHC20, ZDHHC5, ZEB1, ZFP36L1, ZFYVE19, ZNF185, ZNF316, ZNF395, ZRANB2, ZYX
Column: 41419_2019_2134_MOESM7_ESM.xlsx-Feuil1-Gene_names
Caption: To identify the target(s) of mtSrc, we quantitatively analyzed phospho-proteins in MDA-MB-23**1**  Supplemental Table 1

Paper: PMC6901437
